Paper: PMC2929645
Gene lists read by software from the paper's tables and supplementary files (Rummagene). Names were converted to human gene symbols, whatever the organism studied; row order is not kept.

Column: v1.xml-Table_2-MARKER_MFI
Genes (7): CD14, CSF2RA, CSF3R, FCGR3B, FUT4, MME, PECAM1
